Paper: PMC8227520
Gene lists read by software from the paper's tables and supplementary files (Rummagene). Names were converted to human gene symbols, whatever the organism studied; row order is not kept.

Column: cells-10-01383.nxml--Name
Caption: observed in many types of cancer specimens and is associated with poor patient survival. **Table 1**  E2 enzymes and their association with cancerUBE2AUBE2BUBE2CUBE2D1UBE2FUBE2IUBE2J2UBE2L3UBE2NUBE2OUBE2R1UBE2SUBE2TUBE2Z
Genes (14): CDC34 UBE2A UBE2B UBE2C UBE2D1 UBE2F UBE2I UBE2J2 UBE2L3 UBE2N UBE2O UBE2S UBE2T UBE2Z
